Paper: PMC3766266 (part 6 of 105)
Gene lists read by software from the paper's tables and supplementary files (Rummagene). Names were converted to human gene symbols, whatever the organism studied; row order is not kept.

Column: 1476-4598-12-70-S2.xlsx-McArdleWilzén_14_Down-Gene_ID
Genes (913): AAAS, AAMP, AARSD1, ABCA3, ABCC10, ACACA, ACD, ACOT7, ACP1, ACTL6B, ACTR1A, ACTR3B, ACVR1B, ACVR2B, ACYP1, ADAM22, ADCY1, ADD2, ADGRA3, ADGRB2, ADGRL1, ADSL, AGBL5, AK1, AKAP1, AKT3, ALCAM, ANKLE2, ANKRD36B, ANKRD46, AP2A2, AP3B2, APBA2, APBB1, APC, APC2, APEH, APLP1, ARAP2, ARF5, ARHGAP33, ARHGAP35, ARHGEF10L, ARID1A, ARL4C, ARVCF, ASIC1, ASNS, ASPHD1, ATAT1, ATP1A3, ATP5F1D, ATP5MC2, ATP5MF, ATP8A1, ATP9A, ATRX, ATXN10, AUTS2, B3GAT1, B4GALT3, BAG6, BANF1, BASP1, BCL11A, BCL7A, BCOR, BEND5, BID, BIRC5, BLVRA, BMERB1, BOP1, BPHL, BPTF, BRAP, BRD1, BRD4, BRD8, BRD9, BTBD2, BTBD8, C14orf132, C14orf93, CAB39, CACFD1, CACNA2D2, CACNA2D3, CACNB1, CACNB3, CACNG4, CAMK2B, CAMK2G, CAMSAP1, CAND1, CASC3, CASP3, CBFA2T2, CBX1, CBX5, CCDC28B, CCDC88A, CCND1, CCNF, CCT2, CCT3, CCT6A, CCT7, CD24, CDC34, CDH2, CDK11A, CDK16, CDK19, CDK5, CDK5R1, CDK5R2, CELF1, CELF3, CEP170, CEP170B, CEP68, CERK, CERS6, CFAP20, CHCHD2, CHD3, CHD4, CHD5, CHFR, CHGA, CHGB, CHRNA3, CHST1, CHTOP, CIB2, CIRBP, CISD1, CLASP1, CLASP2, CLGN, CLIP2, CLIP3, CLTCL1, CNOT7, CNTNAP2, COA3, COG4, COIL, COPS3, COQ8A, COX7A2, CPSF4, CRMP1, CS, CSDC2, CSK, CSNK1E, CSRNP3, CTDNEP1, CTIF, CTNNBIP1, CTNND2, CTPS1, CUEDC2, CUL7, CUTA, CXADR, CXXC1, CXXC4, CYFIP2, CYTH1, DALRD3, DAPK1, DBH, DBN1, DCAF7, DCHS1, DCLK1, DCUN1D2, DCX, DDC, DDX23, DDX25, DDX41, DDX49, DDX52, DEAF1, DENND2A, DENND5B, DENR, DGCR2, DGCR8, DGKD, DGUOK, DHPS, DHX30, DIABLO, DIDO1, DKC1, DLC1, DLG5, DNAJC11, DND1, DNM1L, DOCK4, DOK4, DPF1, DPP6, DPYSL2, DPYSL3, DPYSL4, DROSHA, DTL, DTX3, DUSP12, DUSP26, DUSP8, DUT, DYNLT1, DYRK2, ECEL1, ECSIT, EDF1, EEF1A2, EEF1G, EEF2, EFNA3, EFNA5, EFNB2, EFNB3, EHMT2, EIF1B, EIF3B, EIF3L, EIF4EBP1, ELAVL4, ELOB, ELP1, ENAH, ENOX1, EP400, EPM2AIP1, EPN2, EPS15L1, ERAL1, ERP29, EVL, EWSR1, EXOC7, EXOSC2, EXOSC8, EYA1, EZH2, F12, FAAP100, FABP6, FAM131B, FAM163A, FAM168B, FAM184A, FAM216A, FAM222B, FAM32A, FAM89B, FANCF, FARP1, FBXO11, FBXO41, FBXO42, FBXO9, FECH, FGD1, FGF13, FKBP4, FLAD1, FNBP1L, FOXN3, FOXO3, FRAT1, FRS3, FSCN1, FSD1, FUBP1, FUS, FUT9, FYN, FZD3, GAB2, GABARAP, GALNT6, GAMT, GATA2, GATA3, GATD3, GCH1, GCN1, GDAP1L1, GDI1, GINS1, GINS2, GIT1, GLOD4, GNAI1, GNAO1, GNAZ, GNB1, GNB2, GNB5, GNG3, GOT2, GPATCH8, GPR153, GPR161, GPR22, GPS1, GREB1, GRIA1, GRIA2, GRIK5, GRK6, GRM8, GSE1, GSTA4, GTF2IRD1, GYG2, H1-10, H2AC25, H2AZ1, H4C11, HAND1, HDAC2, HDAC5, HDGF, HDGFL3, HDHD5, HECTD4, HERC1, HIC2, HIP1R, HLTF, HMGA1, HMGB3, HMGN1, HMOX2, HMX1, HNRNPA0, HNRNPA1, HNRNPH1, HNRNPR, HNRNPU, HNRNPUL1, HOXC4, HOXD3, HPCAL4, HPS4, HSBP1, HSF2, HSP90AB1, HSPBP1, HTATSF1, ICA1, IDH2, IDH3B, IDH3G, IFT52, IGF2BP3, IGSF3, IL7, ILF2, ILF3, ILKAP, INA, ING3, ING4, INSM1, INTS1, INTS11, IP6K1, IPO9, ISL1, ISYNA1, ITGA8, ITPA, JARID2, JPT1, JRK, JUP, KAT6B, KATNB1, KCNB1, KCNH2, KCNK3, KCNQ2, KDM1A, KDM4B, KDM5B, KHDRBS1, KIAA0408, KIAA0753, KIAA0930, KIDINS220, KIF1B, KIF22, KIF2A, KIF3A, KIF3C, KIF5C, KIFAP3, KLF7, KLHDC3, KLHL22, KLHL23, KPTN, LETMD1, LIG1, LIN7C, LMBR1L, LMNB1, LMNB2, LMO1, LRP8, LRPPRC, LRRC40, LRRC41, LRRC49, LRRC61, LRRN2, LRRN3, LRRTM2, LSM7, LUC7L, LUC7L3, LYPLA2, MAB21L1, MAB21L2, MACROH2A2, MAD1L1, MAD2L1, MAGED2, MAGEF1, MAGI1, MAOA, MAP2, MAP7, MAP7D1, MAPK6, MAPK8IP2, MAPT, MARCKSL1, MARK4, MAST2, MATCAP2, MATR3, MAZ, MCF2L, MCM2, MCM4, MCM7, MCRS1, MDH2, MEAF6, MED16, MED24, MEIS1, MEIS2, MEX3D, MFAP3, MGRN1, MICAL1, MIEF1, MKRN1, MLST8, MLXIP, MMD, MMP11, MMP9, MOSPD3, MPHOSPH9, MPP3, MPPED2, MREG, MRFAP1L1, MRPL12, MRPL28, MRPS34, MTA1, MTF2, MTMR4, MTPAP, MTSS1, MVB12B, MXD3, MXI1, MYCBP2, MYCN, MYL6B, MYT1, MZF1, MZT2A, MZT2B, NACAD, NAGK, NALF1, NAP1L3, NARF, NARS2, NASP, NBEA, NBPF10, NCAPG2, NCBP3, NCOA6, NDUFB11, NDUFS2, NELFCD, NELL2, NEO1, NFYC, NIPSNAP1, NISCH, NKAIN1, NKIRAS2, NLRP1, NOC2L, NOL4, NOP56, NOS1AP, NOVA2, NR2F6, NRCAM, NREP, NRXN2, NSD2, NSG1, NSG2, NSUN5, NSUN6, NT5DC2, NTRK1, NUCLEOLIN, NUDT11, NUMA1, NUP133, NUP62, NUP88, OAZ2, OBI1, OGG1, OLA1, ORAI2, OTUB1, OXTR, PA2G4, PABPN1, PAFAH1B3, PAGR1, PAIP1, PAK2, PAK3, PAK5, PALM, PARP1, PARP6, PASK, PATZ1, PBRM1, PBX1, PCDH17, PCDHB13, PCGF2, PCIF1, PCLO, PCNX2, PCSK1N, PDCD11, PDE4DIP, PDE6D, PEX1, PFAS, PGD, PHB2, PHF20, PHF21A, PHIP, PHOX2A, PHOX2B, PI4KA, PIP4K2B, PISD, PJA1, PKD1, PKIA, PKNOX1, PLCB4, PLCG1, PLCL1, PLCXD1, PLEKHJ1, PLXNA1, PLXNA2, PMF1, PNMT, POLD2, POLR1D, POMT1, POU2F1, POU2F2, PPM1G, PPOX, PPP2R1A, PPP2R2D, PPP2R5D, PPP4C, PPP4R3B, PQBP1, PRC1, PRCC, PRDX2, PREP, PRG2, PRIM1, PRKACB, PRKCZ, PRKRIP1, PRMT1, PRPF6, PRPF8, PRPSAP2, PRR3, PRRC2A, PRRC2B, PSMA2, PSMC3IP, PSMD3, PSME3IP1, PTBP2, PTMA, PTMS, PTOV1, PTPN4, PTPRF, PTPRH, PTPRN2, PXMP2, PYCR1, R3HCC1, R3HDM1, R3HDM4, RAB33A, RAB4A, RAC3, RAD17, RAE1, RALGDS, RALGPS1, RAMP3, RANBP1, RANGAP1, RAP1GAP2, RAPGEF6, RBFOX1, RBFOX2, RBM10, RBM4B, RBM8A, RBP1, REEP2, REV3L, RGS12, RGS17, RGS3, RGS4, RGS5, RGS7, RHBDD3, RHOT1, RIMBP2, RIMS2, RIMS3, RMI1, RND2, RNF144A, RNF44, RNF5, RNF8, RNFT2, RNPS1, RPL22, RPL6, RPL8, RPS21, RPS28, RRM1, RSBN1, RTN1, RTN2, RUFY3, RUNDC3A, RUNDC3B, RUNX1T1, RUSC1, RUVBL2, S100PBP, SAMD14, SARM1, SART3, SATB1, SBF1, SCAMP5, SCAND1, SCAP, SCAPER, SCG3, SCMH1, SCN2A, SCN3A, SCN3B, SEPHS1, SETBP1, SETDB1, SEZ6L, SFPQ, SFSWAP, SFXN1, SGSM2, SH2B2, SHC2, SHROOM2, SINHCAF, SLC18A1, SLC18A2, SLC19A1, SLC25A16, SLC25A6, SLC27A3, SLC29A1, SLC35B1, SLC38A1, SLC4A8, SLC5A6, SLC6A2, SLCO3A1, SMARCA4, SMARCB1, SMARCC1, SMARCC2, SMARCD1, SMARCE1, SMG7, SMIM7, SMPD3, SNAP91, SND1, SNRNP200, SNRNP35, SNRNP40, SNRPA, SNRPA1, SNRPC, SNRPF, SOBP, SORBS2, SOX11, SOX12, SOX4, SPAG9, SPECC1L, SPEG, SPEN, SPTBN2, SRGAP3, SRPK1, SRRT, SRSF1, SRSF9, SS18L1, SSBP3, SSRP1, ST7, STAC, STK25, STMN1, STMN2, STMN4, STX1A, SUMO2, SYT17, TACC2, TAF1C, TAGLN3, TARBP2, TATDN2, TBC1D30, TBCD, TBPL1, TCAF1, TCF20, TCOF1, TCP1, TDG, TERF2IP, TFAP2B, TG, TH, THOC5, THRA, TIA1, TIMELESS, TIMM13, TIMM17B, TIMM44, TLE4, TLE5, TLN2, TMCC1, TMEFF1, TMEM11, TMEM132A, TMEM151B, TMEM160, TMEM39B, TMEM94, TMOD1, TNKS, TNPO2, TOP2B, TOP3A, TOX3, TPGS2, TRA2A, TRAP1, TRIM2, TRIM24, TRIM28, TRIM33, TRO, TRRAP, TSC2, TSPOAP1, TSPYL4, TTC3, TUBB, TUBB2B, TUBB3, TUBB4B, TUBGCP2, TUBGCP4, TULP4, TUT4, UBAP2L, UBE2D2, UBE2E3, UBE3A, UBTF, UBXN2B, UCK2, UCKL1, ULK1, UNG, UPF3A, UQCRH, USP21, USP22, USP7, UTP6, VARS1, VPS16, VPS28, VPS72, WASF1, WDR37, WDR46, WDR59, WDR6, WDR77, WDR82, WIZ, WRAP53, XRCC1, XRCC5, YBX1, YIPF3, YPEL1, YWHAQ, ZBED4, ZCCHC14, ZDHHC11, ZFAND3, ZFHX3, ZFP64, ZFPM2, ZMIZ1, ZMIZ2, ZMYM4, ZNF212, ZNF232, ZNF248, ZNF282, ZNF292, ZNF3, ZNF423, ZNF428, ZNF512B, ZNF529, ZNF573, ZNF629, ZNF692, ZNF711, ZNF768, ZNF804A, ZNHIT1, ZNHIT3

Column: 1476-4598-12-70-S2.xlsx-McArdleWilzén_23_Down-Gene_ID
Genes (945): A2M, ABCA3, ABCA8, ABI1, ABLIM3, ACAA1, ACHE, ACKR1, ACOT7, ACP2, ACTB, ACTL6B, ACTN2, ACTR10, ACYP1, ADAM19, ADAMDEC1, ADARB1, ADCY9, ADD2, ADGRB2, ADGRF5, ADGRL1, ADH1B, ADRA2A, ADRB2, ADRM1, AHNAK, AHNAK2, AHR, AIF1, AK1, AK5, AKR1C1, AKR1C2, ALCAM, ALDH1A1, ALDH1A2, ALDOC, ALKBH1, ANK1, ANK3, ANKRD6, ANXA1, ANXA5, ANXA7, AOAH, AOC3, AP1G2, AP2A2, AP3B2, AP3S2, APBA2, APLNR, APLP1, APOL3, AREL1, ARFGAP2, ARG2, ARGLU1, ARHGAP1, ARHGAP15, ARHGAP33, ARHGAP45, ARHGDIB, ARHGEF10L, ARHGEF11, ARHGEF18, ARHGEF3, ARHGEF6, ARHGEF9, ARID1A, ARID3B, ARID4A, ARIH1, ARL2BP, ARL3, ARL6IP5, ARMCX3, ARPC1A, ARPC2, ARPC5, ARPC5L, ASAP1, ASIC1, ASIC2, ASRGL1, ATG14, ATG3, ATMIN, ATP13A2, ATP2B4, ATP5IF1, ATP6AP2, ATP6V0B, ATP6V0D1, ATP6V0E1, ATP6V0E2, ATP6V1B2, ATP6V1C1, ATP6V1G1, ATP6V1G2, ATP8A2, AXL, B2M, BAHD1, BCL10, BCL6, BEND5, BICD2, BLCAP, BLVRB, BMAL1, BNIP3L, BRINP3, BSCL2, BST2, BTN3A3, C14orf132, C1QB, C1R, C1S, C1orf174, C1orf216, C1orf50, C1orf54, C3, C3AR1, C7, CAB39, CACNA2D3, CACNB1, CADM1, CADM3, CALY, CAMK2B, CAMK2G, CAMK2N1, CAMTA1, CANT1, CAP1, CAP2, CAPN1, CASP1, CAV1, CAVIN1, CAVIN2, CBX7, CCDC28B, CCDC92, CCL19, CCL2, CCL5, CCND2, CCSER2, CD164, CD2, CD200, CD302, CD36, CD3D, CD4, CD44, CD48, CD52, CD53, CD59, CD74, CD81, CD8A, CDC42, CDC42BPB, CDC42EP4, CDK11A, CDK5R2, CDKN1A, CDKN2C, CDKN2D, CDR2L, CEBPA, CEP104, CEP170B, CFD, CFH, CFL1, CHD5, CHMP1A, CHRNA3, CHST1, CIB1, CIB2, CLCN6, CLEC10A, CLEC2B, CLIC4, CLIP2, CLSTN1, CLSTN3, CLTB, CLTC, CLU, CMPK1, CNP, CNPPD1, CNTFR, CNTN1, CNTNAP2, COL14A1, COL4A1, COL5A3, COL6A3, COL9A2, COMMD9, CORO1A, CORO2B, COTL1, CPVL, CRAT, CREBL2, CRIP1, CRIP2, CRISPLD2, CROCC, CROT, CRY2, CRYAB, CSRP1, CSTA, CTNNBIP1, CTNND1, CTNND2, CTSC, CTSH, CTSK, CTSO, CXCL12, CYB561, CYBB, CYFIP2, CYLD, DAB2, DBH, DCAF6, DCN, DCTN3, DDX5, DDX60, DEF8, DENND2D, DEPP1, DGKA, DIPK1A, DKK3, DLC1, DMTN, DNAJA1, DNAJB6, DNAJC16, DNAJC6, DNAJC8, DNM1, DNM3, DOCK3, DOCK4, DOK4, DPF2, DPP6, DPYD, DR1, DUSP22, DUSP3, DUSP8, DYNC1H1, DYNC1I1, DYNLRB1, DYNLT3, ECHS1, ECM2, EFCAB14, EFHD2, EFNB3, EHD4, EIF4A3, EIF4G2, EIF4G3, ELAVL1, ELAVL2, ELAVL4, ELF4, ELMO2, EMC7, EMCN, ENG, ENO2, ENOX1, ENPP2, EPB41L1, EPHB3, EPHX1, ESYT1, EVI2B, EXD2, EXOSC10, EZH1, FADS3, FAM111A, FAM131B, FAM32A, FAM3C, FBLN2, FBLN5, FBXL12, FBXO3, FBXO42, FBXO9, FCER1G, FEM1B, FGL2, FILIP1L, FLI1, FLII, FOLR2, FOXJ3, FSTL1, FTH1, FUCA1, FXYD5, FXYD7, GABARAPL1, GABBR1, GALNT10, GAP43, GAPVD1, GARRE1, GAS2L1, GATA2, GATM, GBP1, GBP2, GCH1, GDPD5, GET1, GFRA3, GGA3, GGT5, GHITM, GIMAP4, GIMAP5, GIMAP6, GMFG, GNAI1, GNAO1, GNAZ, GNB1, GNB5, GNG3, GNPTAB, GNS, GPBP1L1, GPNMB, GPR107, GPR153, GPRASP1, GPX3, GRB10, GSAP, GSN, GSTK1, GYG2, H2BC12, H2BC5, HCFC1R1, HCK, HCLS1, HECTD3, HELZ, HERC1, HHEX, HK1, HLA-A, HLA-B, HLA-C, HLA-DMA, HLA-DMB, HLA-DPA1, HLA-DPB1, HLA-DQA1, HLA-DQB1, HLA-DRA, HLA-DRB1, HLA-E, HLA-F, HLA-G, HMGCL, HMGN2, HMX1, HNMT, HPCAL4, HRAS, ICAM2, ICAM3, ICMT, IDI1, IFI27, IFI44L, IFIH1, IFIT1, IFITM1, IFITM2, IFITM3, IFT25, IGFBP4, IGFBP5, IGFBP7, IGL, IL10RA, IL13RA1, IL15, IL1R1, IL2RB, IL2RG, IL32, IL7, ILK, INA, INPP1, INPP5A, INPP5D, INTS11, INTS5, IPO13, IRF1, IRF2, IRF7, IRF8, IRF9, IRS1, ISCU, ISG15, ITGA3, ITGA7, ITGA8, ITGB1, ITGB2, ITGB5, ITIH5, ITM2A, ITM2B, ITM2C, ITPKB, ITPR3, ITPRID2, ITSN2, JADE2, KANK2, KAT2B, KCNAB2, KCNB1, KCND2, KCTD2, KIAA0513, KIDINS220, KIF1B, KIFAP3, KIFBP, KLC1, KLC2, KLF11, KLF2, KLHDC2, KLRK1, L1CAM, LAMB2, LAPTM5, LASP1, LCK, LCP1, LEF1, LGALS9, LMBRD1, LMCD1, LMO2, LPAR6, LPCAT4, LPXN, LRP10, LRRC47, LRRFIP2, LRRN3, LTB, LTBP2, LXN, LY6H, LY75, LY86, LY96, LYPLA2, LYST, LYZ, MAB21L1, MACF1, MACROH2A1, MADD, MAFB, MAGEL2, MAP1A, MAP1LC3B, MAP1S, MAP2K4, MAP3K3, MAP3K9, MAP7D1, MAPK1, MAPK8IP1, MAPK8IP3, MAPK9, MAPRE2, MAPT, MARCKSL1, MAST2, MAX, MBD2, MBNL1, MCF2L, MDFIC, MEAF6, MED8, MEF2C, MEGF9, MFSD1, MGP, MINK1, MKNK1, MKRN1, MLLT11, MMP15, MMP9, MOAP1, MON2, MORF4L1, MPP2, MPP3, MRPL49, MS4A4A, MS4A6A, MTCH1, MTMR4, MTSS1, MX1, MXRA7, MYC, MYD88, MYH9, MYL9, MYOF, NADK, NAGK, NAV3, NBPF10, NCALD, NCKAP1L, NCOA6, NCOR2, NDRG4, NECAP2, NFYC, NHERF1, NISCH, NKAIN1, NLRP1, NMI, NMRK1, NNMT, NOC2L, NOL9, NOTCH2, NPC2, NPEPPS, NPFF, NPHP4, NPR2, NPY, NR1H3, NR3C1, NRAS, NRCAM, NRG1, NRP1, NRXN2, NSF, NSFL1C, NSG2, NTRK1, NXF1, OAS2, OAT, OLFM1, OLFML2B, OPTN, OSBPL10, OSBPL3, P4HA2, PAFAH1B1, PAGR1, PAK3, PALLD, PALM, PALM2AKAP2, PALMD, PANK2, PANK4, PAQR4, PARK7, PARP6, PASK, PCBD1, PCDH7, PCLO, PDE4DIP, PDGFD, PDK2, PDLIM1, PDXDC1, PEA15, PECAM1, PEF1, PEPD, PER3, PEX14, PGRMC1, PGS1, PHF11, PHLDB1, PI4KA, PIGK, PIGT, PIK3CD, PINK1, PIP4K2A, PJA2, PKIA, PLAAT3, PLAAT4, PLCB3, PLCL1, PLCL2, PLEKHO2, PLPP1, PLSCR1, PNMA2, POLR2A, POLR2G, POU2F2, PPCS, PPIC, PPP1R12A, PPP1R12B, PPP1R13B, PPP1R1A, PPP1R26, PPP1R7, PPP2CB, PPP2R5B, PRCP, PRDM2, PRELP, PRKACA, PRKACB, PRKAR2B, PRKCB, PRKCH, PRMT2, PRPH, PRPSAP1, PRR5, PSEN1, PSMB9, PSMC2, PSMC3IP, PSME2, PTGER4, PTP4A2, PTPRA, PTPRC, PTPRF, PTPRH, PTPRN2, PUDP, PUM1, PURA, PXDC1, PXN, RAB15, RAB2A, RAB6B, RAB8A, RAC1, RAC2, RADX, RALGAPA1, RALGPS1, RAMP3, RAP1GAP2, RASGRP1, RASGRP2, RASSF1, RASSF2, RBL2, RBM5, RCAN1, RCAN2, REEP1, REEP5, RER1, RERE, RGCC, RGL1, RGS19, RGS5, RGS7, RHOG, RIC8A, RIMS3, RIPOR1, RIT1, RMND5B, RNASE6, RND2, RNF11, RNF19B, RNF38, ROGDI, RPA2, RPS6KA1, RPS6KC1, RRAGC, RREB1, RSRP1, RTL8C, RTN1, RTN2, RTN3, RUBCN, RUNDC3A, RUNDC3B, RUNX3, RUSC1, S100A10, S100A4, S100A6, S100PBP, SAMD14, SAR1A, SARAF, SASH3, SCAMP5, SCG2, SCN2A, SCN3B, SCN9A, SCPEP1, SDC3, SDHB, SEC11A, SEC61A2, SELENOP, SELL, SELPLG, SEMA4D, SEPHS2, SERINC3, SERPINA5, SERPINB1, SERPINB6, SERPINB9, SERPING1, SETX, SF3B2, SGPL1, SH2B3, SH3BGRL, SH3BGRL3, SHOC2, SHTN1, SIGIRR, SIRPA, SLAMF8, SLC15A3, SLC18A2, SLC22A17, SLC30A1, SLC38A10, SLC6A2, SLC7A8, SLC9A6, SLCO2A1, SLCO2B1, SLF2, SMARCA1, SNAP23, SNN, SNX10, SNX15, SNX4, SORBS2, SOX15, SP100, SP110, SPARC, SPARCL1, SPEN, SPOCK2, SPOP, SPTAN1, SQOR, SRGAP3, SRSF4, SSBP3, STAT6, STK38, STMN2, STMN4, STOM, STX12, STX1A, SUSD6, SV2A, SWAP70, SYN1, SYNGR1, SYNGR3, SYNJ1, SYP, SYT17, TACC1, TAP1, TAPBP, TARDBP, TBC1D2B, TBCB, TCAF1, TCEA2, TDRD7, TECPR2, TERF2, TERF2IP, TES, TGFBR2, THAP11, THRA, TIE1, TIMP3, TLE4, TLN2, TM2D3, TMCC1, TMED10, TMEM151B, TMEM184B, TMEM255A, TMEM39B, TMEM41B, TMEM47, TMEM50A, TMEM59, TMEM9B, TMUB2, TMX4, TNFAIP8, TNFRSF1A, TNFRSF1B, TNFSF10, TOX, TPP1, TPPP3, TPT1, TRAM1, TRAPPC3, TRIM2, TRIM22, TRIM3, TRIM36, TRIM37, TRIM44, TRMT5, TRO, TRPV2, TSC22D3, TSPAN4, TSPOAP1, TUBA1A, TUBA1B, TUBA1C, TUBA4A, TUBB2A, TUBB3, TUBB4B, TUBGCP4, TUT4, TXNIP, TYROBP, UBA7, UBE2L6, UBE2Z, UBR2, UBR4, UNC13B, UPP1, USP24, UTRN, VAMP1, VAMP2, VAMP3, VAMP8, VAT1, VCAM1, VOPP1, VPS13D, VPS39, WARS1, WBP1L, WDR37, WDR7, WIPF1, WWP1, WWTR1, XK, YBX3, ZBTB48, ZCCHC24, ZDHHC13, ZFHX4, ZFP36L1, ZFP36L2, ZFPM2, ZFYVE26, ZMIZ1, ZMPSTE24, ZMYND11, ZNF324, ZNF467, ZNF592, ZNF672, ZNF688, ZNF862

Column: 1476-4598-12-70-S2.xlsx-McArdleWilzén_24_Down-Gene_ID
Genes (920): AACS, AARSD1, ABCA3, ABCF1, ACACA, ACD, ACIN1, ACP1, ACTL6B, ACTN2, ACTR3B, ACVR1B, ACYP1, ADAM22, ADAMDEC1, ADCY1, ADD2, ADGRB2, ADGRL1, ADSL, AFG3L2, AGBL5, AHCY, AK1, AKAP1, AKR1B1, ALCAM, ALDH1A2, ALK, ALKBH1, ANP32A, ANP32B, AP1G2, AP3B2, APBA2, APC2, APEX1, APLP1, APPBP2, AQR, ARAP2, AREL1, ARGLU1, ARHGAP33, ARHGEF10L, ARID1A, ARID3B, ARL3, ASF1B, ASIC1, ASNS, ASPHD1, ASPM, ASRGL1, ASXL1, ATAT1, ATP2A2, ATP5F1A, ATP5MF, ATP5MJ, ATP8A1, AURKA, AURKB, AUTS2, B4GALT3, BAG6, BASP1, BAZ1B, BCCIP, BCL11A, BCL7A, BEND5, BIRC5, BLM, BMERB1, BMS1, BOP1, BRCA1, BRD1, BRD8, BUB1, BUB1B, BUB3, C14orf132, C1QL1, C2orf68, CACFD1, CACNA2D2, CACNA2D3, CACNB3, CACNG4, CAMK2B, CAMK2G, CAMK2N1, CAMKV, CAMSAP1, CANT1, CASP3, CBX1, CBX5, CBX8, CCDC28B, CCNA2, CCNB1, CCNB2, CCND1, CCNF, CCNJ, CCT2, CCT3, CCT4, CCT6A, CCT7, CD24, CDC20, CDC25A, CDC25B, CDC25C, CDC42EP4, CDC45, CDC7, CDCA4, CDCA8, CDH2, CDH4, CDK11A, CDK16, CDK5R1, CDK5RAP1, CDK5RAP3, CDKN3, CELF1, CENPA, CENPF, CENPN, CENPU, CEP135, CEP192, CEP55, CERS6, CFAP20, CHAF1A, CHERP, CHFR, CHGA, CHMP1A, CHRNA3, CHST1, CHTOP, CIAPIN1, CIB2, CIZ1, CKAP2, CKAP5, CKB, CKS1B, CKS2, CLGN, CNOT6, CNOT9, CNTNAP2, COA3, COIL, COL9A2, COMMD9, COPS3, COPS7B, COQ4, CPSF4, CRMP1, CS, CSDC2, CSE1L, CSK, CSNK1E, CSTF3, CTCF, CTDNEP1, CTIF, CTPS1, CUEDC2, CUL1, CUL7, CUTA, CXADR, CXXC4, CYBC1, CYFIP2, DBF4, DBH, DBN1, DCHS1, DCTN3, DCUN1D2, DCX, DDX23, DDX39A, DDX46, DDX49, DDX56, DGCR2, DGCR8, DGKD, DHFR, DHPS, DHX30, DHX40, DHX8, DIABLO, DIDO1, DKC1, DLG3, DLG5, DLGAP5, DMXL2, DNA2, DNAJA1, DNAJB5, DNAJC9, DND1, DNMT1, DOCK4, DOK4, DOLPP1, DPF1, DPF2, DPP6, DPYSL3, DPYSL4, DSCC1, DTL, DUSP12, DUT, DYNLT1, DYRK2, E2F1, ECSIT, ECT2, EDRF1, EEF1G, EFNA3, EFNA5, EFNB3, EIF2B1, EIF2B5, EIF3B, EIF4A3, EIF4EBP1, ELAVL4, ELOB, ELP1, EMC9, ENAH, ENDOG, ENOX1, ENTR1, EP400, ERAL1, ERCC3, ERH, ESPL1, EVL, EWSR1, EXO1, EXOSC8, EZH2, F12, FAAP100, FABP6, FAF1, FAM131B, FAM163A, FAM168B, FAM193A, FAM216A, FAM222B, FAM32A, FAM50B, FAM89B, FANCI, FARP1, FARSA, FBXO41, FBXO42, FBXO5, FECH, FEN1, FEV, FGD1, FGF13, FIP1L1, FKBP3, FLAD1, FNBP1L, FOXM1, FRAT1, FRS3, FSCN1, FSD1, FUBP1, FUT9, FZD3, GATA2, GATA3, GCH1, GCN1, GDAP1L1, GDI1, GGA1, GGA3, GINS1, GINS2, GMNN, GNAZ, GNL2, GOT2, GPATCH8, GPHN, GPR153, GPRASP1, GPX7, GREB1, GRIA2, GRK6, GRM8, GSE1, GSTA4, GTF2IRD1, GTF3C2, GYG2, H2AZ1, H4C11, HAND1, HARS2, HCFC1, HDAC2, HDAC6, HDGFL3, HDHD5, HECTD4, HELZ, HERC1, HIC2, HIP1R, HIRIP3, HJURP, HLTF, HMGA1, HMGB2, HMGB3, HMGN1, HMGN2, HMMR, HMX1, HNRNPA0, HNRNPA1, HNRNPA3, HNRNPAB, HNRNPC, HNRNPDL, HNRNPH1, HNRNPK, HNRNPM, HNRNPR, HOXC4, HOXD3, HOXD4, HSPH1, HTATSF1, ICA1, IDH3B, IGF2BP3, IGSF3, IL7, ILF2, ILF3, ILKAP, INA, ING4, INTS15, IPO9, ISL1, ISYNA1, ITGB3BP, JARID2, JPT1, KANSL2, KARS1, KCNB1, KCNH2, KCNQ2, KDM1A, KDM4B, KDM5B, KEAP1, KHDC4, KHDRBS1, KIAA0753, KIDINS220, KIF11, KIF14, KIF15, KIF18B, KIF20A, KIF22, KIF2C, KIF4A, KIFC1, KLHL22, KLHL23, KNTC1, LARP1, LBR, LCMT1, LIG1, LMNB1, LMNB2, LMO1, LRRC49, LRRC61, LRRN3, LTB, LUC7L, LUC7L2, LUC7L3, MAB21L1, MAB21L2, MACROH2A1, MACROH2A2, MAD2L1, MAGEF1, MAGI1, MAOA, MAP3K7, MAP3K9, MAPK6, MAPKAPK5, MARCKSL1, MARK3, MCF2L, MCM2, MCM3, MCM4, MCM5, MCM6, MCM7, MCRS1, MDC1, MED24, MEIS1, MELK, METTL3, MFAP1, MFAP3, MGA, MGRN1, MICAL1, MINPP1, MIS18A, MKI67, MKRN1, MLH1, MMD, MMP9, MPHOSPH9, MPP3, MREG, MRFAP1L1, MRGBP, MRM2, MRPL9, MRPS34, MRS2, MSH2, MSH6, MTF2, MTMR1, MTMR4, MTX2, MVB12B, MXD3, MYBL2, MYCN, MYL6B, MYT1, MZF1, NAA16, NAA40, NALF1, NARF, NASP, NBEA, NCAPG, NCAPG2, NCAPH, NCOA6, NDC80, NDUFB11, NDUFV1, NEK2, NELL2, NEMP1, NEO1, NETO2, NGDN, NGLY1, NIPSNAP1, NISCH, NKAIN1, NKIRAS2, NNT, NOC2L, NOL11, NOL4, NOL9, NOLC1, NOP56, NOS1AP, NPRL2, NR2F6, NREP, NSD2, NSUN5, NSUN6, NT5DC2, NUCLEOLIN, NUDT1, NUDT11, NUP107, NUP133, NUP205, NUP62, NUP85, NUSAP1, NXF1, NYNRIN, OBI1, ORC6, OSBPL3, OTUD3, PA2G4, PABPN1, PAFAH1B3, PAGR1, PAICS, PAIP1, PAK2, PAK3, PAK5, PALB2, PARP1, PARP2, PARP6, PASK, PATZ1, PAXIP1, PBK, PBRM1, PCDH7, PCDHB13, PCLAF, PCLO, PCNA, PCNT, PCNX2, PDCD11, PGD, PGS1, PHIP, PHOX2A, PHOX2B, PHTF2, PI4KA, PIAS1, PIMREG, PISD, PJA1, PKD1, PKIA, PKMYT1, PKNOX1, PLCB4, PLCL1, PLCL2, PLCXD1, PLK4, PLXNA1, PLXNA2, PNMA1, PNN, POLE, POLG2, POLR1D, POLR2B, POLR3K, POP7, POU2F1, POU2F2, PPAT, PPM1D, PPM1G, PPP1R13B, PPP1R14B, PPP6R3, PQBP1, PRC1, PRCC, PRDX2, PRIM1, PRKCB, PRKRA, PRKX, PRPF3, PRPF31, PRPSAP1, PRPSAP2, PRR3, PRRC2B, PSIP1, PSMA2, PSMA7, PSMB7, PSMC3IP, PSMC4, PSME3IP1, PSRC1, PTBP2, PTMA, PTOV1, PXMP2, PYCR1, R3HCC1, R3HDM1, RAB33A, RACGAP1, RAD51, RAD51AP1, RAD51C, RADX, RAE1, RAF1, RALGAPA1, RALGPS1, RAN, RANBP1, RAP1GAP2, RAPGEF6, RBM10, RBM14, RBM4, RBM4B, RBM6, RBM8A, REC8, REPIN1, RFC3, RFC4, RFC5, RGS17, RGS4, RGS5, RGS7, RIC8B, RIMBP2, RIMS2, RIMS3, RMI1, RNASEH2A, RNASEH2B, RND2, RNF138, RNF144A, RNF44, RNFT2, RNMT, RNPS1, RPA2, RPA3, RPL28, RPS21, RPS28, RRAGD, RRM1, RRM2, RSBN1, RTCB, RTF1, RTN1, RTN2, RUFY3, RUNDC3A, RUNX1T1, S100PBP, SAC3D1, SAE1, SAFB, SALL2, SAMD14, SAP130, SARM1, SART1, SART3, SCAMP5, SCAP, SCN3B, SEC61A2, SEPHS1, SET, SETBP1, SETD2, SETDB1, SF1, SF3A3, SF3B2, SF3B3, SF3B4, SFPQ, SFSWAP, SFXN1, SGPL1, SHC2, SHMT2, SINHCAF, SLC18A1, SLC25A14, SLC25A16, SLC35B1, SLC38A1, SLC4A8, SLC6A2, SMARCA4, SMARCB1, SMARCC1, SMARCD1, SMARCE1, SMC1A, SMC2, SMC4, SMG7, SMIM7, SMPD3, SMURF2, SMYD2, SND1, SNF8, SNN, SNRNP200, SNRNP25, SNRNP40, SNRPA1, SNRPC, SNRPD1, SNRPE, SOBP, SOX11, SOX12, SOX15, SOX4, SPAG5, SPECC1L, SPEG, SPG7, SPTBN2, SRGAP3, SRPK1, SRRT, SRSF1, SRSF2, SRSF3, SRSF5, SRSF6, SRSF9, SS18L1, SSBP3, SSRP1, ST7, STAC, STARD7, STIL, STK25, STMN1, STMN4, STX1A, SUCLG1, SUGP1, SUGP2, SUMO2, SUPT16H, SUPT4H1, SUPV3L1, TACC2, TACC3, TAF1C, TAF5, TARBP2, TARDBP, TATDN2, TBC1D16, TBC1D30, TBCD, TBX2, TCAF1, TCEAL2, TCERG1, TCF20, TDG, TERF2, TERF2IP, TFAM, TFDP1, TG, THAP11, THOC5, TIA1, TIMELESS, TIMM17B, TK1, TLE4, TLK2, TMEFF1, TMEM132A, TMEM151B, TMOD1, TMPO, TOP2A, TOP2B, TOP3A, TOPBP1, TOX, TPGS2, TPX2, TRA2B, TRAF3, TRAPPC12, TRIM24, TRIM28, TRIM33, TRIP13, TRMT5, TRO, TROAP, TRRAP, TSPOAP1, TTC9, TTI1, TTK, TUBB, TUBB2B, TUBB3, TUBB4B, TUBGCP2, TUBGCP4, TUFM, TUT4, TYMS, UBAP2L, UBE2C, UBE3A, UBR7, UBXN1, UCK2, UCKL1, UNC119B, UNG, UPF3A, UQCRC1, USB1, USP10, USP22, USP24, USP7, UTP6, VPS16, VPS39, VRK1, WASF1, WDR37, WDR6, WIZ, WRAP53, XK, XPNPEP1, XPO1, XRCC5, YBX1, YPEL1, ZBED4, ZBTB5, ZCCHC14, ZDHHC11, ZDHHC13, ZFHX3, ZFP30, ZFPM2, ZKSCAN7, ZMIZ1, ZMYM3, ZNF195, ZNF212, ZNF232, ZNF248, ZNF266, ZNF281, ZNF282, ZNF292, ZNF3, ZNF318, ZNF324, ZNF337, ZNF43, ZNF512B, ZNF529, ZNF606, ZNF629, ZNF711, ZNF804A, ZNHIT3, ZSCAN9, ZWILCH, ZWINT

Column: 1476-4598-12-70-S2.xlsx-McArdleWilzén_34_Down-Gene_ID
Genes (924): AAAS, AAR2, AARSD1, ABCC1, ACAA2, ACACA, ACD, ACIN1, ACP1, ACTL6B, ADAM22, ADD2, ADGRA3, ADGRL1, ADSL, ADSS2, AFG3L2, AGBL5, AHCY, AIMP2, AKAP1, AKT3, ALDH18A1, ALK, ALMS1, AMMECR1, ANAPC1, ANKLE2, ANKRD36B, ANP32A, ANP32B, APBA2, APC2, APEX1, ARFGAP1, ARMC6, ASNSD1, ASPHD1, ASPM, ATAD2B, ATIC, ATP13A1, ATP5F1A, ATP5F1B, ATP5F1D, ATP5MC2, ATP5MC3, ATP5PO, ATP8A1, AURKA, AURKB, AUTS2, B4GALT3, BAG6, BAZ1A, BAZ1B, BCCIP, BCL11A, BCL7A, BCLAF1, BCOR, BID, BIRC5, BMS1, BOP1, BRCA1, BRD1, BRD8, BRD9, BUB1B, BUB3, BZW2, C14orf93, C1QBP, C2orf68, CACFD1, CAD, CAMKV, CAMSAP1, CASC3, CASP3, CBR4, CBX1, CBX8, CCDC28B, CCNA2, CCNB1, CCNB1IP1, CCNB2, CCNF, CCNI, CCNJ, CCNT2, CCT2, CCT3, CCT4, CCT5, CCT6A, CCT7, CCT8, CD24, CD320, CDC123, CDC25A, CDC25B, CDC45, CDC7, CDCA4, CDH2, CDK12, CDK4, CDK5RAP1, CDK5RAP3, CDKN3, CEBPZ, CELF1, CENPA, CENPF, CENPU, CEP135, CEP192, CEP57, CEP68, CERS6, CHAF1A, CHCHD2, CHCHD3, CHD1L, CHFR, CHGA, CHTOP, CIAPIN1, CIB2, CKAP2, CKS1B, CKS2, CLPP, CNNM3, CNOT6, CNOT7, COA3, COASY, COCH, COIL, COPS3, COPS4, COQ8A, COX10, COX7A2L, CPSF1, CPSF4, CPSF6, CRIPT, CRMP1, CRNKL1, CS, CSE1L, CSNK1E, CSNK2A2, CSTF2, CTPS1, CUL7, CUTA, CUX2, CXADR, CXXC1, CXXC4, CYBC1, CYC1, DAPK1, DARS1, DAXX, DBF4, DBH, DBN1, DCHS1, DCLRE1C, DCP2, DCTPP1, DCUN1D2, DCX, DDX10, DDX11, DDX23, DDX25, DDX39A, DDX46, DDX47, DDX49, DDX52, DDX54, DDX56, DGCR8, DGUOK, DHFR, DHPS, DHX15, DHX30, DHX40, DHX57, DHX9, DIABLO, DIDO1, DKC1, DLGAP5, DLL3, DMAC2, DNAAF2, DNAAF5, DND1, DNMT1, DNMT3B, DOK4, DOP1A, DPH5, DPYSL4, DROSHA, DSCC1, DTL, DUSP12, DUT, DXO, DYNLT1, DYRK2, E2F1, E2F3, ECSIT, ECT2, EEF1B2, EHMT2, EI24, EIF2B1, EIF2B5, EIF3A, EIF3B, EIF3E, EIF3L, EIF4EBP1, EIPR1, ELK1, ELOB, ELP1, ENAH, ENOX1, EPN2, ERAL1, ERCC3, EVL, EWSR1, EXO1, EXOSC4, EXOSC7, EXOSC9, EZH2, FAAP100, FABP6, FAM168B, FAM193A, FAM216A, FAM222B, FAM32A, FAM89B, FANCI, FARP1, FARSA, FASTKD3, FBL, FBXO41, FBXO5, FEN1, FGD1, FGF13, FKBP4, FLAD1, FNBP1L, FOXM1, FRAT1, FRG1, FSCN1, FSD1, FUBP1, FUT9, GAB2, GATA3, GCN1, GDAP1L1, GEMIN4, GGA1, GGCT, GGH, GID8, GINS1, GINS2, GIT1, GMNN, GNL3, GOT2, GPATCH8, GPN1, GPR19, GPX7, GRK6, GRSF1, GSTA4, GTF2F1, GTF2F2, GTF2IRD1, GTF3C2, GTF3C3, GTPBP2, GTPBP4, GYG2, H1-10, H2AC25, H2AZ1, HACL2, HADHA, HAUS3, HCFC1, HDAC2, HDAC6, HDGF, HDHD5, HERC2, HIF1AN, HIGD2A, HINT1, HIP1R, HLTF, HMGA1, HMGB2, HMGB3, HMGN1, HMGXB4, HNRNPA1, HNRNPA3, HNRNPAB, HNRNPC, HNRNPD, HNRNPDL, HNRNPM, HNRNPR, HNRNPUL1, HOXD3, HOXD4, HOXD9, HPS4, HSF2, HSPBP1, HSPD1, HTATSF1, IARS1, ICE2, IDH2, IDH3B, IGF2BP3, IGSF3, ILF2, ILF3, IMMT, IMPDH2, ING4, INTS1, INTS13, IP6K1, IPO4, IPO5, ISL1, ITPA, JADE3, JPT1, JRK, KARS1, KATNB1, KCNN2, KDM1A, KDM4B, KDM5B, KEAP1, KHDRBS1, KIF11, KIF14, KIF15, KIF18B, KIF20A, KIF22, KIF4A, KLHL23, KNTC1, KPNB1, LAPTM4B, LARS2, LAS1L, LBR, LCMT1, LDAH, LDHB, LIG1, LIG3, LIMD2, LMNB1, LMNB2, LONP1, LRPPRC, LRRC49, LRRC61, LSM2, LSM3, LSM4, LSM5, LSM7, LUC7L, LUC7L3, LYRM4, MAB21L2, MACROH2A2, MAD2L1, MAEA, MANF, MAPK6, MAPK8IP2, MAPKAPK5, MARK3, MATR3, MAZ, MBD3, MCCC1, MCM2, MCM3, MCM4, MCM5, MCM6, MCM7, MDN1, MED24, MELK, MEMO1, METAP2, METTL9, MFAP1, MGA, MICAL1, MIEF1, MIS18A, MLH1, MLXIP, MORC2, MOSPD3, MPHOSPH9, MPPED2, MPST, MRM2, MRPL15, MRPL2, MRPL3, MRPL48, MRPL9, MRPS11, MRPS2, MRPS34, MRPS35, MRS2, MSH6, MTA1, MTHFD1, MTHFD2, MTMR2, MTPAP, MTREX, MTX2, MXD3, MYBL2, MYL6B, MZF1, MZT2A, MZT2B, NAA15, NAA16, NAP1L1, NARF, NARS2, NASP, NAT9, NCAPD3, NCAPG, NCAPG2, NCAPH, NDC80, NDUFAB1, NDUFB11, NDUFS2, NDUFS6, NEK2, NELFA, NELFCD, NELFE, NELL2, NEMP1, NETO2, NEURL1, NF2, NHP2, NIF3L1, NIPSNAP1, NKAIN1, NKAPD1, NKIRAS2, NME4, NNT, NOC2L, NOL11, NOL4, NOLC1, NONO, NOP14, NOP56, NOS1AP, NOSIP, NOVA2, NR2F6, NREP, NSD1, NSD2, NSMF, NSUN5, NSUN6, NT5DC2, NUBP2, NUCLEOLIN, NUDT11, NUDT15, NUDT9, NUP107, NUP133, NUP205, NUP54, NUP62, NUP85, NUP88, NUP93, NUSAP1, OBI1, ODC1, OLA1, ORC4, P3H4, PA2G4, PABPN1, PAFAH1B3, PAGR1, PAICS, PAIP1, PAK5, PARP1, PARP2, PARP6, PASK, PATZ1, PAXIP1, PBK, PCDHB13, PCGF2, PCGF3, PCLAF, PCNA, PCNT, PCNX2, PDCD11, PDCD5, PDS5A, PES1, PFAS, PFDN4, PFKM, PGD, PGLS, PHB2, PHF21A, PHGDH, PHKA2, PHOX2A, PHOX2B, PHTF2, PIMREG, PISD, PKMYT1, PKNOX1, PLAA, PLCB4, PLCG1, PLK4, PMF1, PMPCB, PMS1, PNN, POGLUT2, POLD1, POLD2, POLD3, POLDIP3, POLE, POLG2, POLR1D, POLR2B, POLR2F, POLR2I, POLR3K, POP7, PPA1, PPAT, PPM1G, PPP1R14B, PQBP1, PRC1, PRDX2, PRELID3B, PRIM1, PRIM2, PRMT1, PRPF3, PRPF31, PRPF6, PRPF8, PRPSAP2, PRR3, PSMB1, PSMC3IP, PSMD3, PSRC1, PTGES3, PTMA, PTMS, PTOV1, PTPN4, PUM2, PUS3, PWP1, PXMP2, PYCR1, R3HCC1, R3HDM1, RAB33A, RACGAP1, RACK1, RAD51, RAD51AP1, RAD51C, RAE1, RAF1, RAN, RANBP1, RANBP17, RBBP8, RBFOX2, RBM10, RBM14, RBM22, RBM4, RBMX, REC8, RECQL4, REPIN1, REV3L, RFC1, RFC3, RFC4, RFC5, RGS17, RHBDD3, RHOT1, RNASEH2A, RNF138, RNF44, RNPS1, RPIA, RPL10, RPL18, RPL19, RPL24, RPL26L1, RPL27, RPL31, RPL35, RPL36, RPL4, RPL6, RPL7A, RPL8, RPLP0, RPLP2, RPS15, RPS21, RPS5, RPS7, RPS9, RRM1, RRM2, RRP1, RRP1B, RRP9, RTCB, RUVBL1, RUVBL2, SAE1, SAFB, SAMM50, SAP130, SARM1, SART3, SCAP, SEC63, SEMA3F, SEPHS1, SET, SETBP1, SETD2, SETDB1, SETMAR, SF3B3, SFXN1, SHMT2, SIAH1, SINHCAF, SKP2, SLC16A1, SLC19A1, SLC25A17, SLC25A5, SLC25A6, SLC30A9, SLC35B1, SLC38A1, SLC39A6, SLC5A6, SLC6A15, SLC6A2, SLC75A1, SLIT1, SMARCA4, SMARCB1, SMARCC1, SMARCD1, SMARCE1, SMC1A, SMG5, SMIM7, SMIM8, SMS, SMURF2, SMYD3, SND1, SNF8, SNRNP200, SNRNP35, SNRPA, SNRPA1, SNRPB, SNRPB2, SNRPC, SNRPD1, SNRPD2, SNRPE, SNRPF, SNRPG, SOX11, SOX12, SOX4, SPAG5, SPAST, SRPK1, SRRT, SRSF1, SRSF2, SRSF3, SRSF6, SRSF7, SRSF9, SSB, SSBP1, SSR2, SSRP1, ST13, STAC, SUCLG1, SUGP1, SUMO1, SUMO2, SUPT16H, SUPV3L1, SYNCRIP, TACC3, TASOR2, TATDN2, TBC1D30, TBCD, TBP, TBPL1, TBX2, TCERG1, TCF20, TCF3, TCOF1, TCP1, TDG, TENT4A, TEX10, THOC5, THUMPD2, TIA1, TIMCC, TIMELESS, TIMM13, TIMM44, TMEFF1, TMEM132A, TMEM161A, TMEM97, TNPO1, TOMM20, TOMM22, TOP2A, TOP2B, TOP3A, TOPBP1, TPRKB, TPX2, TRA2B, TRAFD1, TRAP1, TRIM24, TRIM28, TRIM52, TRIP13, TRMT1, TRMT11, TRO, TROAP, TSFM, TSPOAP1, TSR1, TTC3, TTC31, TTI1, TTK, TTLL12, TUBB, TUBGCP4, TUFM, TUG1, TULP4, TYMS, U2SURP, UBA52, UBE2C, UBE2O, UBE3A, UBN1, UCK2, UCKL1, ULK1, UMPS, UNG, UPF3A, UPF3B, UQCRC1, URI1, USP3, USP34, USP7, USPL1, UTP14A, UTP18, UTP6, VARS1, VPS16, VPS72, WASF1, WDR12, WDR3, WDR46, WDR6, WDR77, WDR83OS, WIZ, WRAP53, XPO1, XRCC1, XRCC6, YARS2, YEATS2, YEATS4, ZBED4, ZBED5, ZBTB5, ZC3H14, ZCCHC14, ZDHHC11, ZDHHC3, ZFP30, ZKSCAN7, ZNF112, ZNF133, ZNF14, ZNF146, ZNF184, ZNF195, ZNF212, ZNF232, ZNF248, ZNF266, ZNF281, ZNF292, ZNF3, ZNF318, ZNF512B, ZNF529, ZNF606, ZNF629, ZNF692, ZNF711, ZNF768, ZNF783, ZNHIT3, ZWINT

Column: 1476-4598-12-70-S2.xlsx-DePreterMcArdleWilzén_12_Up-GeneID
Genes (98): ADGRG1, ALK, AP1G1, ARHGEF28, ASPM, AURKA, BCCIP, BIRC5, BLM, BRCA1, BUB1B, C1R, CBR4, CCNA2, CCNB1, CDC20, CDC25A, CDH4, CDKN3, CENPA, CENPF, CENPU, CEP192, CFH, CHD7, CKS2, DHFR, DLGAP5, DNMT1, DSCC1, DSE, DTL, ECT2, ENDOG, ESPL1, EZH2, FANCI, FEN1, FOXM1, GINS1, H2AC6, H2BC12, HMGB2, IKBKB, KIF11, KIF15, KIF18B, KIF20A, KIF2C, KIF4A, LIG1, LRBA, LYSET, MAD2L1, MCM2, MCM3, MCM5, MELK, MIS18A, NCAPG2, NDC80, NEK2, NEMP1, NPTX2, NUP93, NUSAP1, PBK, PCLAF, PCNA, PIMREG, PRC1, PTTG1, RACGAP1, RAD51C, RFC4, RNASEH2A, RRM2, SAC3D1, SMC4, SPAG5, ST6GAL1, TACC3, TBC1D31, TK1, TMT1A, TMX1, TOP2A, TOPBP1, TPX2, TRIP13, TYMS, UBE2C, UBR7, VRK1, ZBTB1, ZNF318, ZWILCH, ZWINT
